Paper: PMC4664757 (part 8 of 13)
Source: Rummagene, which extracts columns of genes from supplementary tables. Genes are given as human symbols even where the study used another organism, and not in the table's order.

Column: mmc1.xlsx-R6H5-Indian; mmc1.xlsx-R6H5-Human
Genes (164): ADCY2, AGGF1, AMACR, ANKH, ANKRA2, ARB2A, ARL15, ATP6V0E1, BRD9, BRIX1, CCDC69, CCL28, CCNH, CCT5, CDC23, CDC42SE2, CDK7, CDO1, CETN3, CMBL, CNOT6, CNOT8, CPLX2, CSNK1A1, CSNK1G3, CTNNA1, CTXN3, CXXC5, CYFIP2, CYSTM1, DAP, DCP2, DCTN4, DDX4, DDX46, DELE1, DEPDC1B, DRD1, DROSHA, DTWD2, EFNA5, ELOVL7, ENC1, ETF1, FAF2, FAM13B, FAM169A, FAM174A, FAM53C, FAXDC2, FBXL7, FBXW11, FCHO2, FEM1C, FGF1, FGF10, G3BP1, GABRA1, GABRB2, GABRG2, GFM2, GHR, GIN1, GLRA1, GPX3, GRAMD2B, GRIA1, GZMK, HEXB, HOMER1, HTR1A, IL12B, IL6ST, INSYN2B, IRF1, ISOC1, ITGA2, ITK, JAKMIP2, KCNMB1, KCTD16, KIF2A, KLHL3, LCP2, LECT2, LHFPL2, LIX1, LMBRD2, LMNB1, MACROH2A1, MAP1B, MAT2B, MATR3, MBLAC2, MEF2C, MRPL22, MTMR12, MYOZ3, NDFIP1, NDST1, NDUFAF2, NREP, NUDT12, OXCT1, P4HA2, PDE6A, PDLIM4, PFDN1, PGGT1B, PIK3R1, PLCXD3, PSD2, RAB3C, RARS1, RASGEF1C, RBM22, RBM27, RETREG1, RGMB, RGS7BP, RHOBTB3, RIOK2, RNF14, SAP30L, SAR1B, SEMA5A, SHISAL2B, SLC12A2, SLC1A3, SLC25A46, SLC38A9, SLC6A3, SLC6A7, SLU7, SMAD5, SNCB, SNX18, SNX2, SNX24, SPOCK1, SQSTM1, SREK1IP1, SRFBP1, SSBP2, ST8SIA4, TCOF1, TENT2, TENT4A, TERT, THG1L, TICAM2, TMED7, TMEM174, TRAPPC13, TRIM23, TRIM36, TTC1, TTC33, UBE2B, UBTD2, UTP15, VDAC1, YIPF5, ZCCHC10

Column: mmc1.xlsx-R7H14_15-Indian_Gene
Genes (252): ABHD2, ABHD4, ADCK1, AHSA1, ALDH1A3, ANP32A, AP1G2, AP3S2, APEX1, AREL1, ARG2, ARHGAP5, ARPP19, ASB7, ATL1, ATP6V1D, BATF, BRMS1L, CA12, CDAN1, CDKN3, CEBPE, CELF6, CGRRF1, CHGA, CHP1, CHRNA7, CIB2, CINP, CIPC, CLPX, CMA1, CNIH1, COCH, COPS2, COX16, COX5A, CPEB1, CPSF2, CTDSPL2, DAAM1, DAD1, DCAF11, DCAF4, DCAF5, DHRS1, DHRS4, DHRS7, DICER1, DIO2, DIS3L, DLST, DNAL1, DPH6, DTD2, DTWD1, EDC3, EDDM3B, EGLN3, EHD4, EIF2B2, EIF2S1, EIF3J, ERH, ERO1A, ESR2, ETFA, EXOC5, FAH, FAM81A, FBLN5, FBXO22, FCF1, FEM1B, FERMT2, FGF7, FNTB, FUT8, G2E3, GABPB1, GABRB3, GALC, GANC, GARIN2, GLCE, GNG2, GNPNAT1, GOLGA5, GPHN, GPR176, GPR65, GPX2, GREM1, GSKIP, GTF2A1, GTF2A2, HACD3, HAUS2, HECTD1, HEXA, HMG20A, HNRNPC, HYPK, IDH2, IDH3A, IGF1R, INSM2, IREB2, IRF9, ISG20, JKAMP, JPH4, KCNK10, KCNK13, KLHL25, KLHL28, LGALS3, LRRC28, MAP2K1, MAPK1IP1L, MAX, MEF2A, MIA2, MIDEAS, MINAR1, MLH3, MNAT1, MORF4L1, MRPS11, MTHFS, MYEF2, NAA30, NEDD8, NEK9, NEO1, NGDN, NIPA2, NOVA1, NPTN, NRDE2, NTRK3, OAZ2, OR4N2, OSGEP, OTX2, PAK6, PAPOLA, PARP2, PAX9, PCNX1, PDE8A, PDIA3, PIAS1, PIP4P1, PLCB2, PLEKHO2, PML, PNMA1, PPIB, PPP2R5E, PRMT5, PSEN1, PSMA3, PSMA4, PSMB5, PSMC1, PSME2, PTGER2, RAB11A, RAB27A, RAB8B, RASL12, RBM23, RDH12, RGMA, RGS6, RHOJ, RMDN3, RNASE4, RNASE6, RPS27L, RSL24D1, SAV1, SCAMP2, SCFD1, SCG3, SCG5, SEC23A, SECISBP2L, SELENOS, SEMA7A, SERPINA3, SETD3, SIN3A, SIPA1L1, SKIC8, SLC25A21, SLC39A9, SLC7A8, SLCO3A1, SMAD3, SNAP23, SNAPC1, SNRPA1, SNRPN, SNX1, SORD, SOS2, SPG21, SPRED1, SPTSSA, SRP54, STARD5, STXBP6, SUSD6, SV2B, SYNJ2BP, TDP1, TGFB3, THTPA, TIPE3, TMED3, TMEM229B, TMEM87A, TMOD2, TMOD3, TOX4, TPPP2, TRAPPC6B, TRIP4, TSHR, TSPAN3, TTC23, TTC8, UBE3A, UBR7, UNC79, USP3, USP8, VASH1, VIPAS39, VPS18, VPS39, VRK1, VTI1B, WDR20, ZBTB25, ZBTB42, ZC3H14, ZFAND6, ZNF592, ZNF609

Column: mmc1.xlsx-R7H14_15-Human_Gene
Genes (815): AAGAB, ABCD4, ABHD12B, ABHD17C, ABHD2, ABHD4, ACAN, ACIN1, ACOT4, ACSBG1, ACTC1, ACTN1, ACTR10, ACYP1, ADAM10, ADAMTS7, ADAMTSL3, ADCK1, ADCY4, AGBL1, AJUBA, AK7, AKAP13, AKAP5, AKAP6, ALDH1A2, ALDH6A1, ALKBH1, ALPK3, ANGEL1, ANKDD1A, ANKRD34C, ANP32A, ANPEP, ANXA2, AP3B2, AP3S2, AP4E1, AP4S1, AP5M1, APBA2, APEX1, APH1B, AQP9, AQR, AREL1, ARG2, ARHGAP11A, ARHGAP11B, ARHGAP5, ARHGEF40, ARID3B, ARID4A, ARIH1, ARMH4, ARNT2, ARPIN, ARPIN-AP3S2, ARPP19, ASB2, ASPG, ATG14, ATG2B, ATL1, ATOSA, ATP10A, ATP6V1D, ATP8B4, ATXN3, AVEN, BAHD1, BAZ1A, BBOF1, BBS4, BCL11B, BCL2A1, BDKRB2, BEGAIN, BLM, BLOC1S6, BMF, BMP4, BNC1, BNIP2, BRMS1L, BTBD1, BTBD7, BUB1B, C14orf132, C14orf39, C14orf93, C15orf40, C15orf62, CA12, CALM1, CALML4, CAPN3, CARMIL3, CATSPERB, CCDC175, CCDC197, CCDC198, CCDC32, CCDC33, CCDC85C, CCDC88C, CCDC9B, CCNB1IP1, CCNB2, CCNDBP1, CCNK, CCPG1, CDAN1, CDC42BPB, CDIN1, CDKL1, CDKN3, CELF6, CEMIP, CEP128, CEP152, CEP170B, CGNL1, CGRRF1, CHD2, CHD8, CHGA, CHP1, CHRM5, CHRNA3, CHRNA5, CHRNA7, CHRNB4, CHST14, CHURC1, CHURC1-FNTB, CIAO2A, CIB1, CIB2, CIDEB, CILP, CIPC, CKMT1B, CLMN, CLPX, COPS2, COQ6, CORO2B, COX8C, CPEB1, CPNE6, CPSF2, CRTC3, CSNK1G1, CSPG4, CTDSPL2, CTSG, CTSH, CTXN2, CYFIP1, CYP11A1, CYP19A1, CYP1A1, DAAM1, DACT1, DAD1, DAPK2, DCAF11, DCAF4, DCAF5, DDHD1, DDX24, DENND4A, DET1, DGLUCY, DHRS1, DHRS2, DHRS4, DHRS4L2, DHRS7, DICER1, DIO2, DIS3L, DLGAP5, DLL4, DLST, DMAC2L, DMXL2, DNAAF4, DNAJA4, DNAJC17, DNAL1, DPF3, DPH6, DPP8, DTWD1, DUOX1, DUOXA1, DYNC1H1, EAPP, EDC3, EFCAB11, EFS, EGLN3, EHD4, EIF2AK4, EIF2S1, EIF5, EMC4, EMC7, EMC9, EML1, EML5, ENTPD5, ENTREP2, EPB42, ERG28, ERO1A, ESR2, ESRRB, ETFA, EVL, EXD1, EXD2, EXOC5, FAH, FAM161B, FAM174B, FAM177A1, FAM181A, FAM219B, FAM227B, FAM81A, FAN1, FANCI, FANCM, FBLN5, FBN1, FBXO22, FBXO33, FBXO34, FCF1, FEM1B, FERMT2, FES, FGF7, FKBP3, FLRT2, FLVCR2, FMN1, FNTB, FOXN3, FRMD5, FRMD6, FSD2, FSIP1, FURIN, FUT8, G2E3, GABPB1, GABRA5, GABRB3, GABRG3, GALC, GALK2, GALNT16, GANC, GARIN2, GATM, GCH1, GCNT3, GCOM1, GDPGP1, GEMIN2, GLCE, GLDN, GMFB, GNB5, GNG2, GOLGA5, GOLGA6A, GOLGA6B, GOLGA6C, GOLGA6D, GOLGA6L1, GOLGA6L10, GOLGA6L22, GOLGA6L9, GOLGA8A, GOLGA8B, GOLGA8H, GOLGA8N, GOLGA8O, GOLGA8S, GOLM2, GPATCH2L, GPHB5, GPHN, GPR137C, GPR176, GPR65, GPR68, GPX2, GRAMD2A, GREM1, GSKIP, GSTZ1, GTF2A1, GTF2A2, GZMB, GZMH, HACD3, HAPLN3, HAUS4, HCN4, HDDC3, HDGFL3, HEATR4, HEATR5A, HECTD1, HERC1, HERC2, HEXA, HHIPL1, HIF1A, HIGD2B, HMG20A, HNRNPC, HOMER2, HOMEZ, HSP90AA1, HYKK, ICE2, IDH2, IDH3A, IGDCC3, IGDCC4, IGF1R, IL16, INO80, INSM2, INTS14, IPO4, IQCH, IQGAP1, IREB2, ISM2, ITGA11, ITPK1, JDP2, JMJD7-PLA2G4B, JPH4, KATNBL1, KCNH5, KCNK10, KCNK13, KIAA0586, KIF23, KIF7, KLC1, KLF13, KLHDC1, KLHL25, KLHL28, KLHL33, KNL1, KNSTRN, KTN1, L2HGDH, LACTB, LARP6, LCTL, LEO1, LGALS3, LGMN, LIN52, LINGO1, LIPC, LMAN1L, LOXL1, LPCAT4, LRFN5, LRR1, LRRC28, LRRC49, LRRC57, LRRC9, LTB4R2, LTBP2, LYSMD2, MAN2A2, MAN2C1, MAP1A, MAP2K1, MAP2K5, MAP3K9, MAP4K5, MAPK6, MAPKBP1, MARK3, MAX, MBIP, MCTP2, MDGA2, MEF2A, MEGF11, MEIS2, MESD, MESP1, METTL17, MGA, MIA2, MIDEAS, MINDY2, MIPOL1, MKRN3, MLH3, MMP14, MNAT1, MNS1, MOK, MORF4L1, MPI, MRPL52, MTA1, MTFMT, MTHFD1, MTHFS, MTMR10, MYH6, MYH7, MYO1E, MYO5A, MYO5C, MYO9A, MYZAP, NDRG2, NDUFAF1, NEDD4, NEDD8, NEDD8-MDP1, NEK9, NEMF, NEO1, NGB, NGRN, NID2, NIN, NIPA1, NKX2-1, NKX2-8, NMB, NOVA1, NOX5, NOXRED1, NPAS3, NPC2, NPTN, NRDE2, NRG4, NRL, NRXN3, NTRK3, NUBPL, NUMB, OAZ2, OCA2, OIP5, OR4K1, OR4N2, OSGEP, OTUB2, OTUD7A, OTX2, PACS2, PAK6, PALS1, PAPLN, PAPOLA, PAQR5, PARP16, PARP2, PARP6, PAX9, PCLAF, PCNX1, PCNX4, PDCD7, PDE8A, PDIA3, PEAK1, PELI2, PEX11A, PGF, PGPEP1L, PIAS1, PIERCE2, PIGB, PIGH, PKM, PLA2G4B, PLA2G4D, PLA2G4E, PLEK2, PLEKHG3, PLEKHH1, PLEKHO2, PLIN1, PML, PNMA1, PNP, POLE2, POLG, POLR2M, POMT2, POTEB, POTEB2, POTEB3, POTEG, POTEM, PPCDC, PPIP5K1, PPM1A, PPP1R13B, PPP1R14D, PPP1R36, PPP2R3C, PPP2R5C, PPP2R5E, PPP4R3A, PPP4R4, PRC1, PRIMA1, PRKCH, PRKD1, PRMT2IP, PRMT5, PRORP, PROX2, PRPF39, PRTG, PSEN1, PSMA3, PSMA4, PSMA6, PSME2, PSTPIP1, PTGER2, PTGR2, PTPN21, PTPN9, PYGL, PYGO1, RAB11A, RAB27A, RAB2B, RAB8B, RABGGTA, RAD51, RAD51B, RALGAPA1, RASGRF1, RASGRP1, RASL12, RBM25, RBPMS2, RCCD1, RCN2, RCOR1, RDH11, RDH12, REC114, REC8, REM2, RFX7, RGMA, RGS6, RHOJ, RIN3, RMDN3, RNASE2, RNASE4, RNASE9, RNF111, RNF212B, RNF31, RORA, RPGRIP1, RPLP1, RPP25, RPS17, RPS6KA5, RPUSD2, RSL24D1, RTF1, RTN1, RTRAF, RYR3, SALL2, SAMD15, SAMD4A, SAV1, SAXO2, SCAMP2, SCAPER, SCFD1, SCG3, SCG5, SEC11A, SEC23A, SECISBP2L, SEL1L, SEMA4B, SEMA6D, SERF2, SERPINA10, SERPINA12, SERPINA6, SERPINA9, SETD3, SGPP1, SH2D7, SH3GL3, SHC4, SHF, SIN3A, SIPA1L1, SIX1, SIX4, SLC10A1, SLC12A1, SLC12A6, SLC24A1, SLC24A4, SLC24A5, SLC25A21, SLC25A29, SLC27A2, SLC28A1, SLC28A2, SLC30A4, SLC35F4, SLC38A6, SLC39A9, SLC7A7, SLC7A8, SLC8A3, SLCO3A1, SLIRP, SLTM, SMAD3, SMOC1, SNAPC1, SNAPC5, SNRPN, SNUPN, SNW1, SNX1, SNX33, SNX6, SOCS4, SOS2, SPATA7, SPESP1, SPG11, SPG21, SPPL2A, SPRED1, SPTB, SPTBN5, SPTLC2, SPTSSA, SQOR, SRP54, SRSF5, ST20-MTHFS, ST8SIA2, STARD5, STARD9, STOML1, STON2, STRA6, STRC, STRN3, STXBP6, STYX, SUPT16H, SUSD6, SV2B, SYNDIG1L, SYNE2, SYNE3, SYNJ2BP, SYNJ2BP-COX16, SYNM, SYT16, TBC1D21, TBC1D2B, TBPL2, TC2N, TCF12, TDP1, TDRD9, TECPR2, TEP1, TERB2, TEX9, TGFB3, TGM5, TGM7, THAP10, THBS1, THSD4, THTPA, TICRR, TIMM9, TIPE3, TIPIN, TJP1, TLE3, TLN2, TM6SF1, TM9SF1, TMC3, TMCO5A, TMED10, TMED3, TMED8, TMEM202, TMEM229B, TMEM253, TMEM260, TMEM266, TMEM62, TMEM63C, TMEM87A, TMOD2, TMOD3, TMX1, TOGARAM1, TOMM20L, TOX4, TP53BP1, TRAF3, TRIM69, TRIM9, TRIP11, TRIP4, TRMT5, TRPM1, TRPM7, TSHR, TSPAN3, TTBK2, TTC23, TTC7B, TTC8, TTC9, TTLL13, TTLL5, TUBGCP4, TUNAR, TXNDC16, UACA, UBAP1L, UBE2Q2, UBE3A, UBL7, UBR1, UBR7, ULK3, UNC13C, UNC45A, UNC79, USP3, USP50, USP8, VCPKMT, VIPAS39, VPS13C, VPS33B, VPS39, VRK1, VRTN, VSX2, VTI1B, WARS1, WDHD1, WDR20, WDR25, WDR72, WDR89, WDR93, WHAMM, YLPM1, ZBTB1, ZBTB25, ZC3H14, ZDHHC22, ZFAND6, ZFHX2, ZFYVE1, ZFYVE19, ZFYVE26, ZNF106, ZNF219, ZNF280D, ZNF410, ZNF592, ZNF609, ZNF710, ZNF839, ZSCAN2, ZSCAN29, ZWILCH

Column: mmc1.xlsx-R7H14_15-Indian; mmc1.xlsx-R7H14_15-Human
Genes (196): ABHD2, ABHD4, ADCK1, ANP32A, AP3S2, APEX1, AREL1, ARG2, ARHGAP5, ARPP19, ATL1, ATP6V1D, BRMS1L, CA12, CDAN1, CDKN3, CELF6, CGRRF1, CHGA, CHP1, CHRNA7, CIB2, CLPX, COPS2, CPEB1, CPSF2, CTDSPL2, DAAM1, DAD1, DCAF11, DCAF4, DCAF5, DHRS1, DHRS4, DHRS7, DICER1, DIO2, DIS3L, DLST, DNAL1, DTWD1, EDC3, EGLN3, EHD4, EIF2S1, ERO1A, ESR2, ETFA, EXOC5, FAH, FAM81A, FBLN5, FBXO22, FCF1, FEM1B, FERMT2, FGF7, FNTB, FUT8, G2E3, GABPB1, GABRB3, GALC, GANC, GARIN2, GLCE, GNG2, GOLGA5, GPHN, GPR176, GPR65, GPX2, GREM1, GSKIP, GTF2A1, GTF2A2, HECTD1, HEXA, HMG20A, HNRNPC, IDH2, IDH3A, IGF1R, INSM2, IREB2, JPH4, KCNK10, KCNK13, KLHL25, KLHL28, LGALS3, LRRC28, MAP2K1, MAX, MEF2A, MIA2, MIDEAS, MLH3, MNAT1, MORF4L1, MTHFS, NEDD8, NEK9, NEO1, NOVA1, NPTN, NRDE2, NTRK3, OAZ2, OR4N2, OSGEP, OTX2, PAK6, PAPOLA, PARP2, PAX9, PCNX1, PDE8A, PDIA3, PIAS1, PLEKHO2, PML, PNMA1, PPP2R5E, PRMT5, PSEN1, PSMA3, PSMA4, PSME2, PTGER2, RAB11A, RAB27A, RAB8B, RASL12, RDH12, RGMA, RGS6, RHOJ, RNASE4, RSL24D1, SAV1, SCAMP2, SCFD1, SCG3, SCG5, SEC23A, SECISBP2L, SETD3, SIN3A, SIPA1L1, SLC25A21, SLC39A9, SLC7A8, SLCO3A1, SMAD3, SNAPC1, SNRPN, SNX1, SOS2, SPG21, SPRED1, SPTSSA, SRP54, STARD5, STXBP6, SV2B, SYNJ2BP, TDP1, TGFB3, THTPA, TIPE3, TMED3, TMEM229B, TMEM87A, TMOD2, TMOD3, TOX4, TRIP4, TSHR, TSPAN3, TTC23, TTC8, UBE3A, UBR7, USP3, USP8, VIPAS39, VPS39, VRK1, VTI1B, WDR20, ZBTB25, ZC3H14, ZFAND6, ZNF592, ZNF609

Column: mmc1.xlsx-R8H8-Indian_Gene
Genes (140): ADRA1A, AGPAT5, ALKAL1, ANGPT1, ANKRD46, ARFGEF1, ARMC1, ATP6V1C1, AZIN1, BAALC, BMP1, BNIP3L, BPNT2, CA2, CA8, CCAR2, CCDC25, CHMP4C, CIBAR1, CLU, CLVS1, CNOT7, COMMD5, COPS5, COX6C, CSGALNACT1, CYP7A1, CYRIB, DEFB1, DERL1, DUSP26, EIF3E, ELOC, ELP3, EMC2, ENTPD4, ENY2, ERLIN2, EXT1, FABP9, FAM110B, FAM91A1, FBXO25, FBXO32, FDFT1, FGF17, FGFR1, FZD3, FZD6, GFUS, GGH, GOLGA7, GPAA1, GTF2E2, HR, HSP90AA1, IDO1, IKBKB, IL7, INTS10, KCTD9, LEPROTL1, LRP12, LRRC69, LY6H, LY96, LYPLA1, MAK16, MCM4, MED30, MRPL13, MRPS28, MTDH, NAT2, NBN, NCALD, NDUFAF6, NEFL, NTAQ1, OSGIN2, OSR2, OTUD6B, PABPC1, PCMTD1, PDE7A, PEBP4, PHYHIP, PI15, PIP4P2, PIWIL2, PKIA, PLEKHF2, PNOC, POLB, PPP2CB, PTDSS1, RAB2A, RAD21, RALYL, RB1CC1, RDH10, RNF139, SACK1A, SDC2, SDCBP, SDR16C5, SFRP1, SFTPC, SLC20A2, SLC25A32, SNAI2, ST3GAL1, STC1, STK3, STMN2, SYBU, TAF2, TCEA1, TDRP, TM2D2, TNKS, TOX, TP53INP1, TPD52, TRAM1, TRIB1, TRIM35, TRIQK, TUSC3, UBE2V2, UBE2W, UBXN2B, UTP23, VCPIP1, VIRMA, WWP1, YWHAZ, ZHX1, ZNF250, ZNF704

Column: mmc1.xlsx-R8H8-Human_Gene
Genes (450): AARD, ADAM18, ADAM2, ADAM28, ADAM32, ADAM7, ADAM9, ADCY8, ADGRA2, ADGRB1, ADHFE1, ADRA1A, ADRB3, AGO2, AGPAT5, ALKAL1, ANGPT1, ANGPT2, ANK1, ANXA13, AP3M2, ARC, ARFGEF1, ARHGAP39, ARHGEF10, ARMC1, ASAH1, ASAP1, ASH2L, ASPH, ATAD2, ATP6V0D2, ATP6V1B2, ATP6V1C1, ATP6V1H, AZIN1, BAALC, BIN3, BLK, BMP1, BNIP3L, BPNT2, C8orf34, C8orf44-SGK3, C8orf58, C8orf74, C8orf88, C8orf89, CA1, CA2, CA3, CA8, CALB1, CCAR2, CCDC25, CCN4, CDCA2, CDH17, CFAP418, CHD7, CHMP4C, CHRNA2, CHRNB3, CIBAR1, CLU, CLVS1, CNBD1, CNGB3, CNOT7, COL14A1, COL22A1, COLEC10, COX6C, CPA6, CPNE3, CPQ, CRISPLD1, CSGALNACT1, CSMD1, CSMD3, CSPP1, CTSB, CYP7A1, CYP7B1, CYRIB, DCAF13, DCSTAMP, DDHD2, DECR1, DEFA1, DEFA1B, DEFA3, DENND3, DEPTOR, DERL1, DGAT1, DLC1, DLGAP2, DMTN, DNAAF11, DNAJC5B, DOCK5, DOK2, DPY19L4, DPYS, DPYSL2, DUSP4, EBAG9, EBF2, EEF1D, EFR3A, EGR3, EIF3E, EIF3H, EIF4EBP1, ELOC, ELP3, EMC2, ENPP2, ENTPD4, ENY2, EPHX2, ERI1, ERICH1, ERICH5, ERLIN2, ESCO2, ESRP1, EXT1, EXTL3, EYA1, FABP12, FABP5, FABP9, FAM110B, FAM135B, FAM167A, FAM86B2, FAM91A1, FBXO16, FBXO25, FBXO32, FBXO43, FDFT1, FER1L6, FGF17, FGFR1, FGL1, FHIP2B, FNTA, FZD3, FZD6, GATA4, GDAP1, GDF6, GFRA2, GGH, GML, GNRH1, GOLGA7, GPAT4, GPR20, GRHL2, GSDMC, GSDMD, GSR, GTF2E2, HAS2, HEY1, HGSNAT, HHLA1, HMBOX1, HNF4G, HOOK3, HSF1, HTRA4, IDO2, IKBKB, IL7, IMPA1, INTS8, INTS9, JPH1, KAT6A, KBTBD11, KCNB2, KCNK9, KCNQ3, KCNS2, KCNU1, KCNV1, KCTD9, KHDRBS3, KIF13B, KLF10, KLHL38, LACTB2, LAPTM4B, LEPROTL1, LETM2, LOXL2, LPL, LRP12, LRRC69, LRRCC1, LY6K, LY96, LYN, LYPLA1, LZTS1, MAL2, MAPK15, MATN2, MBOAT4, MCM4, MCPH1, MED30, MFHAS1, MICU3, MMP16, MOS, MROH1, MRPL13, MRPL15, MRPS28, MSR1, MSRA, MTBP, MTDH, MTERF3, MTFR1, MTMR7, MTMR9, MTSS1, MTUS1, MYBL1, MYOM2, NAT1, NBN, NCALD, NCOA2, NDRG1, NDUFAF6, NECAB1, NEFM, NEIL2, NIPAL2, NKAIN3, NKX3-1, NPM2, NRG1, NSD3, NSMAF, NSMCE2, NUDCD1, NUGGC, OC90, ODF1, OPRK1, OSGIN2, OTUD6B, OXR1, PABPC1, PAG1, PCM1, PCMTD1, PDE7A, PDGFRL, PDLIM2, PEBP4, PEX2, PHF20L1, PI15, PINX1, PIP4P2, PIWIL2, PKHD1L1, PKIA, PLAG1, PLAT, PLEC, PLEKHA2, PLEKHF2, PLPBP, POFUT3, POLB, POLR2K, POMK, POP1, PPDPFL, PPP1R3B, PPP1R42, PPP2R2A, PPP3CC, PRAG1, PRDM14, PREX2, PRKDC, PRSS55, PSD3, PSKH2, PTDSS1, PTK2, PTK2B, PURG, PXDNL, RAB11FIP1, RAB2A, RAD21, RAD54B, RALYL, RB1CC1, RBPMS, RDH10, RGS20, RGS22, RHOBTB2, RIDA, RIMS2, RMDN1, RNF122, RNF170, RNF19A, RP1, RP1L1, RPS20, RRM2B, RSPO2, RUNX1T1, SACK1A, SAMD12, SARAF, SBSPON, SCARA3, SCARA5, SDC2, SDCBP, SFRP1, SGCZ, SGK3, SH2D4A, SLA, SLC18A1, SLC20A2, SLC25A32, SLC25A37, SLC26A7, SLC30A8, SLC39A14, SLC45A4, SLC7A2, SLCO5A1, SMIM18, SNTB1, SNTG1, SNX16, SNX31, SOX17, SPAG1, SPAG11B, SPIDR, SQLE, ST18, ST3GAL1, STAU2, STC1, STK3, STMN2, SULF1, SYBU, TACC1, TAF2, TATDN1, TBC1D31, TCEA1, TCF24, TDRP, TERF1, TG, TGS1, TM2D2, TMEM64, TMEM65, TMEM67, TMEM68, TMEM71, TNFRSF10A, TNFRSF10B, TNFRSF10D, TNFRSF11B, TNKS, TOP1MT, TOX, TP53INP1, TPD52, TRAM1, TRAPPC9, TRHR, TRIB1, TRIM35, TRIM55, TRIQK, TRMT9B, TRPA1, TRPS1, TSNARE1, TTI2, TTPA, TUSC3, UBE2V2, UBE2W, UBR5, UBXN2B, UBXN8, UNC5D, UTP23, VDAC3, VIRMA, VPS13B, VPS37A, VXN, WASHC5, WDR97, WRN, WWP1, XKR4, XKR5, XKR6, XKR9, XPO7, YTHDF3, YWHAZ, ZBTB10, ZC2HC1A, ZDHHC2, ZFAND1, ZFAT, ZFHX4, ZFPM2, ZHX1, ZHX1-C8orf76, ZHX2, ZMAT4, ZNF16, ZNF251, ZNF395, ZNF623, ZNF704, ZNF706, ZNF707

Column: mmc1.xlsx-R8H8-Indian; mmc1.xlsx-R8H8-Human
Genes (113): ADRA1A, AGPAT5, ALKAL1, ANGPT1, ARFGEF1, ARMC1, ATP6V1C1, AZIN1, BAALC, BMP1, BNIP3L, BPNT2, CA2, CA8, CCDC25, CHMP4C, CIBAR1, CLU, CLVS1, CNOT7, COX6C, CSGALNACT1, CYP7A1, CYRIB, DERL1, EIF3E, ELOC, ELP3, EMC2, ENTPD4, ENY2, ERLIN2, EXT1, FABP9, FAM110B, FAM91A1, FBXO25, FBXO32, FDFT1, FGF17, FGFR1, FZD3, FZD6, GGH, GOLGA7, GTF2E2, IKBKB, IL7, KCTD9, LEPROTL1, LRP12, LRRC69, LY96, LYPLA1, MCM4, MED30, MRPL13, MRPS28, MTDH, NBN, NCALD, NDUFAF6, OSGIN2, OTUD6B, PABPC1, PCMTD1, PDE7A, PEBP4, PI15, PIP4P2, PIWIL2, PKIA, PLEKHF2, POLB, PTDSS1, RAB2A, RAD21, RALYL, RB1CC1, RDH10, SACK1A, SDC2, SDCBP, SFRP1, SLC20A2, SLC25A32, ST3GAL1, STC1, STK3, STMN2, SYBU, TAF2, TCEA1, TDRP, TM2D2, TNKS, TOX, TP53INP1, TPD52, TRAM1, TRIB1, TRIM35, TRIQK, TUSC3, UBE2V2, UBE2W, UBXN2B, UTP23, VIRMA, WWP1, YWHAZ, ZHX1, ZNF704

Column: mmc1.xlsx-R9H10-Indian_Gene
Genes (148): ABCC2, ACADSB, ACTA2, ACTR1A, ADK, AFAP1L2, AKR1C4, AKR1E2, ANAPC16, ANXA7, ARHGAP12, ARHGAP19, ARHGAP21, ASCC1, ATAD1, BAG3, BCCIP, BLOC1S2, BMPR1A, BUB3, C1QL3, CACNB2, CACUL1, CALHM2, CAMK2G, CCAR1, CCDC172, CCDC3, CCNY, CCSER2, CDC123, CDK1, CH25H, CISD1, CSGALNACT2, CSTF2T, CUL2, CWF19L1, CYP2C18, CYP2C8, CYP2C9, DCLRE1C, DDIT4, DDX50, DEK, DNAJC1, DNTT, DRGX, ECD, EIF4EBP2, EMX2, ERLIN1, EXOSC1, FAM149B1, FAM53B, FAS, FBXW4, FRA10AC1, GAD2, GDI2, GOLGA7B, GPAM, GPR26, GRID1, GSTO2, HACD1, HERC4, HNRNPF, HSPA14, HTRA1, IDE, IFIT2, IKZF5, IL15RA, IL2RA, INSYN2A, KCNIP2, KCNMA1, KIN, LARP4B, LDB1, LGI1, LIPA, LRRC20, LRRTM3, MACROH2A2, MCMBP, MGMT, MINDY3, MRC1, MXI1, NRBF2, NRP1, NT5C2, NUDT5, OGDHL, OPTN, PAOX, PAPSS2, PBLD, PCGF6, PDCD4, PHYH, PIK3AP1, PLPP4, POLL, PPP1R3C, PRDX3, PRKCQ, PRPF18, PTEN, PYROXD2, RAB18, RASSF4, RBM17, REEP3, RGS10, RHOBTB1, RPS24, SEPHS1, SFXN2, SGMS1, SHOC2, SLC25A28, SMNDC1, SRGN, STAMBPL1, STN1, SUFU, THNSL1, TNKS2, TRIM8, TRUB1, TSPAN15, UBE2D1, UBTD1, UROS, USP6NL, VDAC2, VPS26A, VSTM4, WBP1L, WDR11, WDR37, XPNPEP1, ZMYND11, ZNF22, ZNF365

Column: mmc1.xlsx-R9H10-Human_Gene
Genes (532): A1CF, ABCC2, ABI1, ABLIM1, ABRAXAS2, ACADSB, ACSL5, ACSM6, ACTA2, ACTR1A, ADAM12, ADAMTS14, ADARB2, ADD3, ADK, ADRA2A, AFAP1L2, AGAP5, AGAP6, AGAP9, AIFM2, AKR1C1, AKR1C2, AKR1C3, AKR1E2, ALDH18A1, ANAPC16, ANK3, ANKRD1, ANKRD16, ANKRD22, ANKRD26, ANKRD30A, ANXA11, ANXA7, ANXA8, AP3M1, APBB1IP, ARHGAP12, ARHGAP19, ARHGAP21, ARHGAP22, ARID5B, ARL3, ARMC3, ARMH3, ARMS2, AS3MT, ASAH2, ASAH2B, ASCC1, ATAD1, ATE1, ATP5F1C, ATP5MK, ATRNL1, AVPI1, BAG3, BBIP1, BCCIP, BEND7, BICC1, BLNK, BLOC1S2, BMPR1A, BMS1, BNIP3, BORCS7, BTAF1, BTBD16, BTRC, C10orf105, C10orf143, C10orf67, C10orf71, C10orf88, C10orf90, C10orf95, C1QL3, CABCOCO1, CACNB2, CACUL1, CALHM1, CAMK1D, CAMK2G, CASP7, CC2D2B, CCAR1, CCDC172, CCDC3, CCDC6, CCDC7, CCNJ, CCNY, CCSER2, CDC123, CDH23, CDHR1, CDK1, CDNF, CELF2, CEP55, CFAP43, CFAP46, CFAP58, CFAP70, CHST15, CHST3, CHUK, CISD1, CLRN3, CNNM1, CNNM2, COL13A1, COL17A1, COX15, CPEB3, CPN1, CPXM2, CREM, CRTAC1, CSGALNACT2, CTBP2, CTNNA3, CUBN, CUL2, CUTC, CUZD1, CWF19L1, CXCL12, CYP17A1, CYP26A1, CYP26C1, CYP2C18, CYP2C8, DCLRE1A, DCLRE1C, DDX21, DDX50, DENND10, DHTKD1, DHX32, DIP2C, DLG5, DMBT1, DNA2, DNAJC1, DNAJC12, DNAJC9, DNMBP, DNTT, DOCK1, DPCD, DPYSL4, DRGX, DUSP29, DUSP5, DYDC1, DYDC2, EBF3, ECD, EDRF1, EGR2, EIF3A, EIF4EBP2, ELOVL3, ENKUR, ENO4, ENTPD1, ENTPD7, EPC1, ERCC6, ERLIN1, EXOC6, FAM107B, FAM13C, FAM149B1, FAM171A1, FAM204A, FAM241B, FAM24B, FAM25C, FAM25G, FAM53B, FANK1, FAS, FBH1, FBXW4, FFAR4, FGF8, FGFR2, FHIP2A, FRA10AC1, FRMD4A, FRMPD2, FXYD4, FZD8, GAD2, GATA3, GBF1, GDI2, GFRA1, GHITM, GJD4, GLRX3, GLUD1, GOLGA7B, GOT1, GPAM, GPR158, GPR15LG, GPR26, GRID1, GRK5, GSTO1, GSTO2, HABP2, HECTD2, HELLS, HERC4, HHEX, HIF1AN, HK1, HKDC1, HNRNPF, HOGA1, HPS1, HPSE2, HSPA12A, HTR7, HTRA1, IDE, IFIT1, IFIT2, IFIT3, IFIT5, IKZF5, IL2RA, INPP5A, INPP5F, INSYN2A, IPMK, ITGA8, ITGB1, ITIH2, ITIH5, ITPRIP, JAKMIP3, JCAD, JMJD1C, KAT6B, KCNIP2, KCNK18, KCNMA1, KIAA1217, KIF11, KIF20B, KIF5B, KIFBP, KIN, KLF6, KLLN, LARP4B, LBX1, LCOR, LDB1, LDB3, LGI1, LHPP, LIPA, LIPF, LIPJ, LIPK, LIPM, LIPN, LOXL4, LRMDA, LRRC18, LRRC20, LRRTM3, LYZL1, LYZL2, MACROH2A2, MALRD1, MAP3K8, MAPK8, MASTL, MAT1A, MCM10, MCMBP, MCU, MEIG1, MGMT, MICU1, MINDY3, MINPP1, MKX, MLLT10, MMS19, MPP7, MRC1, MRLN, MSRB2, MTG1, MTPAP, MXI1, MYO3A, MYOF, MYOZ1, MYPN, NANOS1, NDUFB8, NEBL, NET1, NEURL1, NHLRC2, NOC3L, NODAL, NOLC1, NPFFR1, NRAP, NRBF2, NRG3, NRP1, NSUN6, NT5C2, NUDT13, OAT, ODAD2, OGA, OIT3, OPN4, OPTN, P4HA1, PALD1, PANK1, PAPSS2, PARD3, PARG, PAX2, PBLD, PCBD1, PCDH15, PCGF5, PCGF6, PDCD11, PDCD4, PDE6C, PDLIM1, PDSS1, PDZD8, PFKFB3, PFKP, PGAM1, PHYHIPL, PI4K2A, PIK3AP1, PIP4K2A, PITRM1, PKD2L1, PLA2G12B, PLAC9, PLCE1, PLEKHA1, PLEKHS1, PLPP4, PLXDC2, PNLIP, PNLIPRP1, PNLIPRP2, PNLIPRP3, POLR3A, PPA1, PPP2R2D, PPP3CB, PPRC1, PRF1, PRKCQ, PRKG1, PROSER2, PRTFDC1, PRXL2A, PSAP, PSTK, PTEN, PTER, PTPN20, PTPRE, PWWP2B, PYROXD2, R3HCC1L, RAB11FIP2, RAB18, RASGEF1A, RASSF4, RBM17, RBM20, REEP3, RET, RGR, RGS10, RHOBTB1, RNLS, RPP30, RPS24, RRP12, RSU1, RTKN2, RUFY2, SAMD8, SAR1A, SCD, SEC23IP, SEC24C, SEC31B, SEC61A2, SEMA4G, SEPHS1, SFMBT2, SFXN2, SFXN4, SGMS1, SGPL1, SH2D4B, SH3PXD2A, SHLD2, SHOC2, SHTN1, SIRT1, SLC16A12, SLC16A9, SLC18A2, SLC25A16, SLC29A3, SLC39A12, SLC68A1, SLF2, SLIT1, SLK, SMC3, SMNDC1, SORBS1, SORCS1, SORCS3, SPAG6, SPMIP5, SPOCK2, SRGN, ST8SIA6, STAM, STAMBPL1, STK32C, STN1, STOX1, SUFU, SUPV3L1, SUV39H2, SVIL, SYNPO2L, TACC2, TACR2, TAF3, TAF5, TASOR2, TBC1D12, TCERG1L, TCF7L2, TCTN3, TDRD1, TECTB, TET1, TEX36, TFAM, THNSL1, TIMM23B, TLL2, TM9SF3, TMEM254, TMEM26, TMEM273, TMEM72, TNKS2, TRDMT1, TRUB1, TSPAN14, TSPAN15, TUBAL3, TUBGCP2, TYSND1, UBE2D1, UBTD1, UNC5B, UPF2, UROS, USP54, USP6NL, UTF1, VCL, VDAC2, VPS26A, VSIR, VSTM4, VTI1A, VWA2, WAC, WAPL, WBP1L, WDFY4, WDR11, WDR37, WNT8B, XPNPEP1, YME1L1, ZDHHC6, ZEB1, ZFYVE27, ZMIZ1, ZMYND11, ZNF239, ZNF248, ZNF32, ZNF33A, ZNF33B, ZNF365, ZNF37A, ZNF438, ZNF487, ZNF503, ZNF511, ZNF518A, ZRANB1, ZSWIM8

Column: mmc1.xlsx-R9H10-Indian; mmc1.xlsx-R9H10-Human
Genes (121): ABCC2, ACADSB, ACTA2, ACTR1A, ADK, AFAP1L2, AKR1E2, ANAPC16, ANXA7, ARHGAP12, ARHGAP19, ARHGAP21, ASCC1, ATAD1, BAG3, BCCIP, BLOC1S2, BMPR1A, C1QL3, CACNB2, CACUL1, CAMK2G, CCAR1, CCDC172, CCDC3, CCNY, CDC123, CDK1, CISD1, CSGALNACT2, CUL2, CWF19L1, CYP2C18, CYP2C8, DCLRE1C, DDX50, DNAJC1, DNTT, DRGX, ECD, EIF4EBP2, ERLIN1, FAM149B1, FAM53B, FAS, FBXW4, FRA10AC1, GAD2, GDI2, GOLGA7B, GPAM, GPR26, GRID1, GSTO2, HERC4, HNRNPF, HTRA1, IDE, IFIT2, IKZF5, IL2RA, INSYN2A, KCNIP2, KCNMA1, KIN, LARP4B, LDB1, LGI1, LIPA, LRRC20, LRRTM3, MACROH2A2, MCMBP, MGMT, MINDY3, MXI1, NRBF2, NRP1, NT5C2, OPTN, PAPSS2, PBLD, PCGF6, PDCD4, PIK3AP1, PLPP4, PRKCQ, PTEN, PYROXD2, RAB18, RASSF4, RBM17, REEP3, RGS10, RHOBTB1, RPS24, SEPHS1, SFXN2, SGMS1, SHOC2, SMNDC1, SRGN, STAMBPL1, STN1, SUFU, THNSL1, TNKS2, TRUB1, TSPAN15, UBE2D1, UBTD1, UROS, USP6NL, VDAC2, VPS26A, WBP1L, WDR11, WDR37, XPNPEP1, ZMYND11, ZNF365

Column: mmc1.xlsx-R10H20_22-Indian_Gene
Genes (196): ABHD12, ACO2, ACOT8, ACSS2, ADNP, APMAP, APOBEC3B, APOBEC3D, APOBEC3G, APOBEC3H, ARFGAP1, ARFGAP3, ATXN10, BCAS4, BCL2L1, BLCAP, BPIFA3, BPIFB1, BPIFB3, BPIFB4, CBX7, CD40, CENPM, CERK, COMT, CPNE1, CPT1B, CRKL, CRYBB2, CRYBB3, CSE1L, CSNK1E, CSNK2A1, CST11, CST3, CTNNBL1, CTSA, CYB5R3, CYTH4, DEFB116, DEFB121, DESI1, DGCR6, DGCR8, DLGAP4, DNAL4, DOK5, DRG1, DSTN, DTD1, DUSP18, EDEM2, EIF2S2, EIF3D, ELFN2, ELMO2, EP300, EPPIN, ESS2, EWSR1, FBXO7, FKBP1A, FOXS1, GDAP1L1, GID8, GNAZ, GNB1L, GNRH2, GRAP2, GTPBP1, GUCD1, HDHD5, HIRA, HM13, HSCB, IDH3B, IFT52, ISX, KCNB1, KCNS1, KIF3B, KLHL22, LAMP5, LARGE1, LGALS1, MANBAL, MAPRE1, MATN4, MAVS, MCAT, MCHR1, MCM8, MIEF1, MKKS, MLC1, MORC2, MPST, NANP, NCOA5, NEURL2, NF2, NRSN2, NSFL1C, NUP50, PABPC1L, PAK5, PCMTD2, PCNA, PCSK2, PDRG1, PEDS1, PFDN4, PI3, PITPNB, PIWIL3, PKIG, PLCB1, POLDIP3, POLR2F, POLR3F, PPARA, PRND, PTPN1, PYGB, RAB22A, RALGAPA2, RBFOX2, RBM12, RBM38, RGS19, RIMS4, RPRD1B, RRP7A, RTF2, RTL6, SAMM50, SDC4, SERINC3, SERPIND1, SF3A1, SLC23A1, SLC25A17, SLC52A3, SNAP25, SNRPB, SNRPD3, SNX5, SPATA2, SPECC1L, SRC, STAU1, STK4, STX16, SYN3, SYNDIG1, SYNGR1, SYS1, TAB1, TEF, TFIP11, TGIF2, THBD, TIMP3, TM9SF4, TMEM184B, TMEM74B, TMX4, TNNC2, TOB2, TOM1, TOMM22, TOP1, TP53INP2, TP53TG5, TRMT6, TSPO, TST, TXNRD2, UBE2L3, UBE2V1, UCKL1, UFD1, VAPB, VPS16, VSTM2L, WFDC11, XBP1, YTHDF1, YWHAB, YWHAH, ZBED4, ZDHHC8, ZFP64, ZHX3, ZMAT5, ZNF343

Column: mmc1.xlsx-R10H20_22-Human_Gene
Genes (602): ABHD12, ACO2, ACOT8, ACSS1, ACSS2, ACTR5, ADA, ADA2, ADAM33, ADNP, ADORA2A, ADRA1D, ADRM1, ADSL, AHCY, AIFM3, ANGPT4, ANKRD54, AP1B1, APCDD1L, APMAP, APOBEC3A_B, APOBEC3B, APOBEC3H, APOL2, APOL6, ARFGAP3, ARFGEF2, ARHGAP40, ARHGAP8, ASCC2, ASPHD2, ASXL1, ATP5F1E, ATP6V1E1, ATP9A, ATRN, ATXN10, AURKA, B4GALT5, BAIAP2L2, BANF2, BCAS1, BCAS4, BCL2L1, BCL2L13, BCR, BFSP1, BID, BLCAP, BMP2, BMP7, BPI, BPIFA2, BPIFA3, BPIFB1, BPIFB2, BPIFB3, BPIFB4, BPIFC, BTBD3, C20orf203, C22orf23, C22orf39, C22orf42, CABIN1, CABP7, CACNA1I, CACNG2, CARD10, CASS4, CASTOR1, CBFA2T2, CBLN4, CBX6, CBY1, CCDC117, CCN5, CD40, CD93, CDC25B, CDC45, CDH22, CDH26, CDH4, CDK5RAP1, CDS2, CECR2, CELSR1, CEP250, CERK, CFAP61, CHADL, CHD6, CHEK2, CHGB, CHMP4B, CIMIP1, CIMIP4, CLTCL1, CNBD2, COMMD7, COMT, CPNE1, CRKL, CRLS1, CRNKL1, CRYBA4, CRYBB1, CRYBB2, CSDC2, CSE1L, CSF2RB, CSNK1E, CSNK2A1, CST11, CST2, CST7, CST9, CSTF1, CSTL1, CTCFL, CTNNBL1, CYB5R3, CYP24A1, CYP2D6, CYP2D7, CYTH4, DDRGK1, DDX17, DDX27, DEFB116, DEFB121, DEFB124, DEFB128, DEPDC5, DESI1, DGCR2, DGCR6L, DHX35, DLGAP4, DMC1, DNAAF9, DNMT3B, DNTTIP1, DOK5, DPM1, DRG1, DRICH1, DSN1, DSTN, DTD1, DYNLRB1, DZANK1, E2F1, EBF4, EDEM2, EDN3, EFCAB6, EIF2S2, EIF3L, EIF4ENIF1, ELFN2, ELMO2, EMID1, EMILIN3, ENTHD1, ENTPD6, EP300, EPB41L1, EPPIN-WFDC6, ERGIC3, ESF1, ESS2, EWSR1, EYA2, FAM110A, FAM217B, FAM227A, FBLN1, FBXO7, FERMT1, FKBP1A, FLRT3, GAB4, GAL3ST1, GATA5, GCNT7, GDAP1L1, GGA1, GGT1, GGT5, GGT7, GGTLC1, GHRH, GID8, GINS1, GMEB2, GNAS, GNAZ, GNB1L, GPCPD1, GRAP2, GRK3, GSS, GTPBP1, GTSE1, GUCD1, GZF1, H1-0, HAO1, HCK, HDHD5, HIC2, HIRA, HM13, HMGXB4, HNF4A, HORMAD2, HPS4, HSCB, HSPA12B, IFT27, IFT52, IGLL1, IGLL5, IL17RA, IL2RB, INPP5J, ISM1, ISX, ITCH, JAG1, JOSD1, JPH2, KCNB1, KCNG1, KCNK15, KCNQ2, KCTD17, KDELR3, KIAA0930, KIAA1671, KIAA1755, KIF16B, KIF3B, KIZ, KLHL22, KREMEN1, L3MBTL1, LAMP5, LARGE1, LBP, LIMK2, LPIN3, LRRC75B, LZTR1, LZTS3, MACROD2, MAFF, MANBAL, MAPK1, MAPRE1, MATN4, MAVS, MB, MCAT, MCM5, MCM8, MED15, MEI1, MFNG, MGAT3, MGME1, MICAL3, MICALL1, MIEF1, MIMS2, MKKS, MMP24, MMP9, MN1, MOCS3, MORC2, MPPED1, MROH8, MRTFA, MTCL2, MTG2, MTMR3, MYBL2, MYH7B, MYH9, MYO18B, NAA20, NAPB, NCF4, NCOA3, NCOA5, NCOA6, NDRG3, NDUFAF5, NEFH, NELFCD, NF2, NFAM1, NFATC2, NFS1, NINL, NIPSNAP1, NKAIN4, NOL4L, NOP56, NPEPL1, NPTXR, NRSN2, NSFL1C, NTSR1, NXT1, OGFR, OSBP2, OSBPL2, OSER1, P2RX6, PABPC1L, PACSIN2, PAK5, PANK2, PARD6B, PARVB, PARVG, PATZ1, PAX1, PCIF1, PCK1, PCNA, PCSK2, PDYN, PEDS1, PEDS1-UBE2V1, PEX26, PFDN4, PHACTR3, PHF20, PHF21B, PHF5A, PI4KA, PICK1, PIGT, PIGU, PIK3IP1, PITPNB, PIWIL3, PKDREJ, PKIG, PLA2G3, PLA2G6, PLAGL2, PLCB1, PLCB4, PMEPA1, PNPLA5, POFUT1, POLDIP3, POLR2F, POLR3F, POLR3H, POTEH, PPARA, PPP1R16B, PRELID3B, PREX1, PRNP, PROKR2, PRR14L, PRR5, PRR5-ARHGAP8, PSMF1, PTGIS, PTPN1, PTPRA, PTPRT, PVALB, PYGB, R3HDML, RAB22A, RAB5IF, RAC2, RAE1, RALGAPA2, RALGAPB, RALY, RANGAP1, RASD2, RASSF2, RBCK1, RBFOX2, RBL1, RBM12, RBM38, RBM39, RBPJL, RBX1, RFPL2, RIBC2, RIMBP3, RIMS4, RIN2, RIPOR3, RNF114, RNF185, RNF215, RNF24, RPN2, RPRD1B, RRBP1, RRP7A, RSPH14, RSPO4, RTCB, RTEL1, RTF2, RTN4R, SACK1C, SACK1F, SALL4, SAMHD1, SAMM50, SCAND1, SCARF2, SCUBE1, SDC4, SDCBP2, SEC14L2, SEC23B, SEL1L2, SEMG1, SERHL2, SERPIND1, SEZ6L, SF3A1, SFI1, SGK2, SGSM1, SGSM3, SH3BP1, SHISAL1, SHLD1, SIGLEC1, SIRAL2, SIRPA, SIRPB1, SIRPD, SIRPG, SLA2, SLC12A5, SLC13A3, SLC16A8, SLC23A2, SLC24A3, SLC25A17, SLC2A11, SLC2A4RG, SLC32A1, SLC35E4, SLC4A11, SLC52A3, SLC5A1, SLC5A4, SLC9A8, SLCO4A1, SLX4IP, SMARCB1, SMC1B, SMOX, SMTN, SNAI1, SNAP25, SNPH, SNRPB, SNRPD3, SNTA1, SNX5, SOX10, SPATA2, SPECC1L, SPINT3, SPO11, SPTLC3, SRC, SREBF2, SRMS, SRRD, SS18L1, ST13, STAU1, STK35, STK4, STX16, SULF2, SULT4A1, SUSD2, SYCP2, SYN3, SYNDIG1, SYNGR1, TAB1, TAF4, TAFA5, TASP1, TBC1D10A, TBC1D20, TBC1D22A, TBX1, TCF15, TCF20, TEF, TFAP2C, TGIF2, TGIF2-RAB5IF, TGM2, TGM3, TGM6, THOC5, TIMP3, TLDC2, TM9SF4, TMC2, TMEM184B, TMEM74B, TMPRSS6, TMX4, TNRC6B, TOM1, TOMM22, TOMM34, TOP1, TOX2, TPST2, TPTEP2-CSNK1E, TPX2, TRIB3, TRIOBP, TRMT6, TRMU, TRPC4AP, TSHZ2, TST, TTC28, TTC38, TTI1, TTLL1, TTLL12, TTLL9, TTPAL, TUBA8, TUBB1, TXN2, UBE2C, UBE2L3, UBE2V1, UBOX5, UFD1, UPB1, UPK3A, UQCC1, UQCR10, VAPB, VPS16, VSTM2L, VSX1, WBP2NL, WFDC10B, WFDC11, WFDC13, WFDC8, WFDC9, WNT7B, XBP1, XKR3, XKR7, XPNPEP3, XRCC6, XRN2, YTHDF1, YWHAB, ZBTB46, ZC3H7B, ZDHHC8, ZFP64, ZGPAT, ZHX3, ZMAT5, ZMYND8, ZNF133, ZNF334, ZNF343, ZNF74, ZNF831, ZNFX1, ZNRF3, ZSWIM1
